Paper: PMC12493110
Source: Rummagene, which extracts columns of genes from supplementary tables. Genes are given as human symbols even where the study used another organism, and not in the table's order.

Column: ijgm-18-5897.nxml-Table_2-Gene
Genes (6): DPP4 KCNQ1 NOX4 PMAIP1 SLC25A37 SLC26A4
